Paper: PMC13627085
Source: Rummagene, which extracts columns of genes from supplementary tables. Genes are given as human symbols even where the study used another organism, and not in the table's order.

Column: 41467_2026_76091_MOESM6_ESM.xlsx-Supplementary_Data_3-Unnamed_3
Genes (6): PRB3 BAG6 C6orf47 GPANK1 CLIC1 MSH5
